Paper: PMC6412108
Source: Rummagene, which extracts columns of genes from supplementary tables. Genes are given as human symbols even where the study used another organism, and not in the table's order.

Column: fphys-10-00208.nxml--Gene
Caption: al., 2013. For qRT-PCR data output normalization, three stable reference genes RPLP0, HPRT1, YWHAZ (**Table 3**)  qRT-PCR primer informationRPLP0HPRT1YWHAZIGF1IGF1RCDKN1ACDKN1BNRG1ERBB4MEIS1YAP1FGF1MKI67PCNATNFAIL6IL1βBCL2BECN1NPPANPPBMYH7RCAN1ATP2A2COL1A1COL3A1CPT1CD36FASNFABPSLC2A4PDK4
Genes (12): CDKN1B, ATP2A2, YAP1, MEIS1, MYH7, PCNA, CDKN1A, RCAN1, ERBB4, MKI67, BECN1, PDK4

Column: fphys-10-00208.nxml--Gene_Symbol
Genes (29): CDKN1B, YAP1, ERBB4, NRG1, FGF1, PDK4, CDKN1A, BCL2, FASN, NPPB, COL1A1, ATP2A2, COL3A1, HPRT1, RCAN1, TNF, IGF1R, CD36, MKI67, SLC2A4, NPPA, IGF1, YWHAZ, MEIS1, RPLP0, MYH7, PCNA, IL6, BECN1
